Paper: PMC8508908
Gene lists read by software from the paper's tables and supplementary files (Rummagene). Names were converted to human gene symbols, whatever the organism studied; row order is not kept.

Column: ijms-22-10434.nxml--Gene
Caption: As illustrated in **Table 4**  Expression of the investigated bile acid solute carriers and ABC transporters in control placentae and primary trophoblast cellsProtein NameNTCPOATP1A2SLCO1B1SLCO1B3SLCO2B1SLCO3A1SLCO4A1EPHX1SLC51ASLC51BSLC10A2BSEPMDR1ABCC2ABCG2ABCB4ATP8B1ABCG5ABCC1ABCC3ABCC4
Genes (20): ABCB1, ABCB11, ABCB4, ABCC1, ABCC2, ABCC3, ABCC4, ABCG2, ATP8B1, EPHX1, SLC10A1, SLC10A2, SLC51A, SLC51B, SLCO1A2, SLCO1B1, SLCO1B3, SLCO2B1, SLCO3A1, SLCO4A1

Column: ijms-22-10434.nxml--Membrane_Protein
Genes (13): ABCB4, ABCB6, ABCC3, ABCC4, ABCG2, ABCG5, ATP8B1, SLC10A2, SLCO1B1, SLCO1B3, SLCO2B1, SLCO3A1, SLCO4A1
